Paper: PMC10107240 (part 1 of 8)
Gene lists read by software from the paper's tables and supplementary files (Rummagene). Names were converted to human gene symbols, whatever the organism studied; row order is not kept.

Column: JMV-95-0-s001.xlsx-Table_S1-Unnamed_1
Caption: from patients with COVID‐19, published between December 2019 and January 2021 (Supporting Information: Table **Si**)  Supporting information  Click here for additional data file
Genes (73): ACTR1A, ANAPC4, AP1M1, AP1S1, ARF1, ATM, BANF1, CD247, CD4, CD8B, CDKN1A, DKC1, EIF4A2, F11R, FKBP1A, FYN, HDAC1, HDAC2, HUS1, LCK, LIN9, LMNA, NPM1, NUP43, PMF1, PPP1CB, PPP2R5E, PRKACA, PSMA7, PSMB7, PSMC1, PSMC3, PSMC6, PSMD2, PSMD3, PSMD7, RAB1A, RAC1, RANGAP1, RGCC, RPA3, RPL10, RPL18A, RPL19, RPL21, RPL23, RPL26L1, RPL28, RPL32, RPL35A, RPLP1, RPS11, RPS12, RPS14, RPS15, RPS16, RPS25, RPS26, RPS4X, SFN, SKP1, SUMO2, SUMO3, TMPO, TUBA4A, TUBB, TUBB4B, TUBG1, UBA52, UBA7, UBE2D1, YWHAB, YWHAH

Column: JMV-95-0-s001.xlsx-Table_S1-Unnamed_2
Caption: from patients with COVID‐19, published between December 2019 and January 2021 (Supporting Information: Table **Si**)  Supporting information  Click here for additional data file
Genes (8): HAUS1, PSMA5, PSMA6, PSMB3, TGFB1, UIMC1, YWHAE, YWHAG

Column: JMV-95-0-s001.xlsx-Table_S1-Unnamed_4
Caption: from patients with COVID‐19, published between December 2019 and January 2021 (Supporting Information: Table **Si**)  Supporting information  Click here for additional data file
Genes (77): ALOX15B, BACH1, BCL6, BIRC5, BMP6, BTG2, CAMK2N1, CCNJL, CDC6, CDKN2D, CENPU, CLSPN, CRNN, CXCL8, DCUN1D3, DDIAS, DOT1L, DUSP1, EDN1, EPGN, EREG, ERN1, EVI2B, FLNA, FTH1, FTL, GADD45B, GPR132, HAMP, HEPHL1, HIF1A, HMGA2, HMOX1, HPN, IL10, IL1A, IL1B, IL6, INHBA, IRF1, JUNB, LILRB1, MAP3K11, MKI67, MLLT3, NBN, NDEL1, NOTCH1, ORC1, PDGFRB, PHLDA1, PICALM, PIM3, PLAGL1, PLK3, PNPT1, PPP1R15A, PRKCB, PTPRC, RMI2, RUNX3, SCAND3, SDCBP, SIPA1, SKA1, SLC11A1, SLC31A2, SLC39A8, SPDYA, SPHK1, STAT3, SUN2, TGFB1, THBS1, TUBA4A, UBE2D1, UPP1

Column: JMV-95-0-s001.xlsx-Table_S1-Unnamed_5
Caption: from patients with COVID‐19, published between December 2019 and January 2021 (Supporting Information: Table **Si**)  Supporting information  Click here for additional data file
Genes (176): ANAPC11, ANKRD31, APBB1, ARF1, ARL3, AURKAIP1, BABAM1, BBS4, BCL2L1, BMP7, BTG4, CALR, CARM1, CCNB3, CDC16, CDK2AP2, CDK4, CDK5R1, CDK5RAP3, CDK9, CDKN1A, CDKN1B, CDKN1C, CDKN2A, CDKN2C, CELSR1, CENPS, CEP290, CEP70, CETN2, CHMP1A, CHMP4B, CHMP6, CNOT12, CNTROB, CRADD, CTNNB1, CTSH, CUL7, CUL9, DAPK3, DCTN2, DCTN3, DHCR24, DRD2, DYNLL1, E2F4, E4F1, ECRG4, EFHC2, ERN2, FAM107A, FBXO6, FBXW5, GADD45A, GADD45GIP1, GAS1, GAS2, GNAI1, GPSM2, HAUS4, HAUS5, HERC5, HLA-G, HMGN5, HRAS, HSP90AA1, HSPA2, INCENP, INSR, ISG15, JTB, KLF4, KLHDC8B, KLHL22, LAMTOR2, LAMTOR4, LAMTOR5, LRP5, MAD1L1, MAP9, MDK, MIF, MLF1, MLST8, MT2A, MUS81, MYBL2, MYC, NAA10, NABP2, NEK10, NEK11, NEK2, NFE2L1, NHERF1, NINL, NLE1, NOP53, NPM2, NUMA1, NUPR1, NUSAP1, OBSL1, ODF2, OVOL1, PARP3, PCBP4, PCNT, PHB2, PIN1, PKD1, PLK2, PLXNA1, PML, PPP1R9B, PPP2R1A, PPP2R3B, PRMT1, PRMT2, PRMT5, PRNP, PSMA7, PSMB1, PSMB10, PSMB3, PSMB4, PSMB5, PSMB6, PSMB9, PSMC3, PSMC5, PSMD13, PSME2, RAB11FIP4, RAD9A, RANBP1, RBX1, RCC1, RGCC, RHOB, RHOC, RIDA, RPL23, RPL26, RRAGA, SCRIB, SEMA3C, SGSM3, SMPD3, SOX2, SPTBN1, SSNA1, STK11, STMN1, STOX1, SYF2, TAOK2, TBCE, TFDP1, TOM1L1, TP73, TPRA1, TPX2, TRIAP1, TRIP13, TSG101, TUBA1A, TUBB4B, UBD, UBE2L6, UNC119, WEE1, YWHAG, ZFYVE19, ZNF830

Column: JMV-95-0-s001.xlsx-Table_S1-Unnamed_6
Caption: from patients with COVID‐19, published between December 2019 and January 2021 (Supporting Information: Table **Si**)  Supporting information  Click here for additional data file
Genes (5): CCL2, FAP, HSPA1A, HSPA1B, IFNG

Column: JMV-95-0-s001.xlsx-Table_S1-Unnamed_8
Caption: from patients with COVID‐19, published between December 2019 and January 2021 (Supporting Information: Table **Si**)  Supporting information  Click here for additional data file
Genes (194): ACD, AJUBA, ANAPC1, ANAPC10, AP2M1, AURKA, AURKB, BABAM1, BIRC5, BRCA1, BUB1, BUB1B, CARM1, CCNA2, CCNB1, CCNB2, CCND2, CCNE1, CDC20, CDC25A, CDC25B, CDC25C, CDC45, CDC6, CDC7, CDCA5, CDCA8, CDK1, CDK4, CDKN2A, CDT1, CENPA, CENPF, CENPH, CENPI, CENPK, CENPM, CENPN, CENPT, CENPU, CENPW, CEP131, CEP41, CEP72, CEP78, CGN, CHEK1, CHEK2, CKS1B, CLSPN, CNOT12, DHFR, DMC1, DTL, E2F1, E2F5, E2F7, EMD, ERCC6L, ESCO2, ESPL1, EXO1, FBXO5, FEN1, FKBP6, FKBPL, FOXM1, GINS1, GINS2, GINS4, GMNN, GTSE1, H2AC14, H2AC4, H2AC6, H2BC11, H2BC12, H2BC13, H2BC14, H2BC17, H2BC21, H2BC5, H2BC9, HAUS1, HAUS5, HAUS8, HJURP, HLA-A, HMMR, KIF18A, KIF20A, KIF23, KIF2C, KPNA2, LIG1, LMNA, LPIN3, MAD1L1, MAD2L1, MAPK3, MCM10, MCM2, MCM3, MCM4, MCM5, MCM6, MIS18A, MNAT1, MND1, MYBL2, MYC, NCAPG, NCAPG2, NCAPH, NCAPH2, NDC80, NEK2, NHP2, NPM1, NUF2, NUP188, NUP35, NUP88, NUP93, OIP5, OPTN, ORC1, ORC5, ORC6, PARD3, PARD6A, PCBP4, PCNA, PKMYT1, PLCG1, PLK1, PLK4, POLA1, POLD2, POLE2, PRDM9, PRIM1, PRIM2, PRMT1, PSMB9, PSME1, PSME2, PSMF1, PTTG1, RAB1B, RAD17, RAD51, RAD51C, RANGAP1, RFC4, RGCC, RPA1, RPA3, RPS27A, RRM2, RUVBL1, RUVBL2, SFI1, SKA1, SMC2, SNRPG, SPC24, SPC25, SYCE1, TERT, TEX15, TGFB1, TOP2A, TP53, TPX2, TUBA4A, TUBB4A, TUBB4B, TUBG1, TUBG2, TUBGCP4, TUBGCP5, TYMS, UBA52, UBA7, UBE2C, UBE2L6, UPP1, USP18, VRK1, WEE1, WRAP53, ZBTB32, ZWINT

Column: JMV-95-0-s001.xlsx-Table_S1-Unnamed_9
Caption: from patients with COVID‐19, published between December 2019 and January 2021 (Supporting Information: Table **Si**)  Supporting information  Click here for additional data file
Genes (48): AHCTF1, ARID3A, BARD1, BLZF1, BTG2, CCP110, CDKN2B, CEP135, CLASP2, CLIP1, CNEP1R1, DYRK1A, E2F3, EIF2AK2, EP300, GADD45A, HAUS4, LEMD3, LIN54, LMNB1, MAPK1, NBN, NDEL1, NEDD4, NEK6, NEK7, NIPBL, NUP153, PLAGL1, PLK2, PPP1CB, PPP1R12A, PSMA4, PSMA6, PSMC6, RAB1A, RB1, RBBP8, RIGI, RMI1, RPA4, SSNA1, STAG1, STAG2, SYCP2, SYNE1, TAOK1, UBE2D1

Column: JMV-95-0-s001.xlsx-Table_S1-Unnamed_10
Caption: from patients with COVID‐19, published between December 2019 and January 2021 (Supporting Information: Table **Si**)  Supporting information  Click here for additional data file
Genes (17): BRCA2, CCNA1, CCNE2, CDKN1A, CDKN2C, CENPE, DNA2, E2F2, HERC5, IFIT1, ISG15, MX1, PRKAR2B, PSMB10, RMI2, RPS27, ZNF385A

Column: JMV-95-0-s001.xlsx-Table_S1-Unnamed_13
Caption: from patients with COVID‐19, published between December 2019 and January 2021 (Supporting Information: Table **Si**)  Supporting information  Click here for additional data file
Genes (31): ANAPC1, BIRC5, CDC6, CENPE, CENPF, CENPU, CEP131, CLSPN, DHFR, GINS2, HAUS1, HLA-A, IFIT1, MAD1L1, MCM6, MNAT1, NCAPG, NCAPH, NDC80, NUP35, ORC1, ORC6, PCNA, RFC4, RMI2, RPS27, SKA1, SMC2, TGFB1, TOP2A, TUBA4A

Column: JMV-95-0-s001.xlsx-Table_S1-Unnamed_15
Caption: from patients with COVID‐19, published between December 2019 and January 2021 (Supporting Information: Table **Si**)  Supporting information  Click here for additional data file
Genes (22): ARF1, CDKN1A, CDKN2C, GADD45A, HAUS4, HERC5, ISG15, PLK2, PPP1CB, PSMA6, PSMA7, PSMB10, PSMB3, PSMC3, PSMC6, RAB1A, RGCC, RPL23, SSNA1, TUBB4B, UBE2D1, YWHAG

Column: JMV-95-0-s001.xlsx-Table_S2-Unnamed_1
Caption: from patients with COVID‐19, published between December 2019 and January 2021 (Supporting Information: Table **Si**)  Supporting information  Click here for additional data file
Genes (718): ABCA1, ABCA13, ABCB9, ABCC11, ACER2, ACOXL, ADAM17, ADAMTS6, AFF2, AIF1L, ALDH1L2, AMPD1, ANKRD18A, ANKRD34B, ANKRD36C, ANKRD45, ANLN, ANO7, ANTXRL, ANXA8L1, APOBEC3B, APOL6, ARFGEF3, ARHGAP11A, ARHGAP11B, ARHGAP23, ARHGAP42, ARHGEF12, ARHGEF35, ARHGEF37, ART4, ASAP2, ASB4, ASPM, ATAD2, ATAD5, ATF3, AURKA, AURKB, AZU1, BAMBI, BCL2L15, BEND7, BHLHA15, BHLHE41, BIRC5, BIVM-ERCC5, BMAL2, BNIP5, BPI, BRCA2, BTN1A1, BTN3A1, BUB1, BUB1B, C12orf75, C2CD4A, C4BPA, C5orf47, CA1, CA12, CA3, CABLES1, CADM1, CADPS2, CAGE1, CALN1, CAMK2A, CAMP, CAV1, CAV2, CCDC110, CCDC150, CCDC80, CCL20, CCL25, CCNA1, CCNA2, CCNB1, CCNB2, CCNE1, CCNE2, CD24, CD274, CD38, CD80, CDC14B, CDC20, CDC25A, CDC25C, CDC42BPA, CDC45, CDC6, CDC7, CDCA2, CDCA3, CDCA5, CDCA7, CDCA7L, CDCA8, CDK1, CDKN3, CDO1, CDT1, CEACAM6, CEACAM8, CENPA, CENPE, CENPF, CENPI, CENPK, CENPM, CENPU, CEP128, CEP55, CEP97, CFAP210, CFAP43, CFAP54, CFAP77, CGN, CHAC1, CHAC2, CHEK1, CHIT1, CHST1, CHST8, CIBAR2, CIP2A, CIT, CKAP2L, CLDN18, CLSPN, CMPK2, CNTF, COBLL1, COL10A1, COL17A1, COL24A1, COL4A4, CRACD, CRISP2, CRISP3, CRYM, CSNK2A3, CTAGE15, CTAGE8, CTHRC1, CTSG, CXCL10, CXCL11, CXCL13, CYP1A1, CYP26A1, CYP2C8, CYP7A1, DAW1, DCC, DCLK3, DDAH1, DDN, DDR2, DDX60, DEFA1, DEFA1B, DEFA3, DEFA4, DEFA5, DEFB1, DENND5B, DEPDC1, DEPDC1B, DEPP1, DERL3, DGKH, DHCR24, DIAPH3, DLGAP5, DNA2, DNAAF1, DNAH10, DNAH11, DNAH8, DOC2B, DOCK1, DPEP1, DSCC1, DSP, DTL, DYNC1I1, DYNLT5, DYRK3, DZIP1L, E2F1, E2F7, E2F8, EGF, EIF2AK2, EIF2AK3, ELANE, ELL2, EME1, EMILIN3, EPAS1, EPB41L4B, EPSTI1, ERCC6L, ERG, ERICH3, ESCO2, ESPL1, ETV7, EXO1, EYA2, EYS, FA2H, FAM111B, FAM47E, FAM47E-STBD1, FANCI, FAP, FAT4, FBXL13, FBXO16, FBXO39, FBXO43, FBXO5, FCRL4, FIGN, FN1, FOXC1, FOXD4L5, FOXM1, FRAS1, FREM2, FRMD3, FUT9, GAD1, GALM, GALNT18, GAREM1, GBP1, GBP4, GBP5, GBP6, GBP7, GGH, GHSR, GINS1, GINS2, GINS4, GLDC, GLDN, GLI1, GNA14, GOLGA8Q, GPR63, GPR75, GPRC5D, GRK1, GTSE1, GYPA, GYPB, H1-6, H2AC15, H2AC17, H2BC11, H2BC13, H2BC14, H2BC15, H2BC17, H2BC5, H2BC7, H2BC8, H2BC9, H3C1, H3C8, H4C4, H4C8, HASPIN, HBE1, HBG2, HELB, HELLS, HEMGN, HERC5, HERC6, HESX1, HFM1, HJURP, HMCN1, HMMR, HPDL, HTR2B, HTRA3, IFI27, IFI44, IFI44L, IFIH1, IFIT1, IFIT2, IFIT3, IFIT5, IGF1, IGF2BP3, IGLL5, IGSF11, IL12A, IL21, IL36R, ILDR1, ILDR2, INAVA, INHBA, INHBC, IQGAP3, IRAK2, IRF4, ISG15, ITGA8, ITGA9, ITM2C, JCHAIN, KCNA2, KCNJ1, KCNN3, KCNQ5, KCNT2, KCTD14, KIAA1549, KIAA1614, KIAA1958, KIF11, KIF14, KIF15, KIF18A, KIF18B, KIF20A, KIF23, KIF24, KIF2C, KIF4A, KIFC1, KIR2DS4, KLHDC8A, KLHL14, KNL1, LAMC1, LAX1, LCA5, LCE5A, LCN2, LCT, LDLR, LEFTY2, LEP, LETM2, LHX4, LIF, LIFR, LMAN1, LOC389831, LONRF3, LPO, LTF, LURAP1, LY6E, LY6G6C, LYG2, MACC1, MACIR, MAD2L1, MAGEB10, MAGI1, MAMDC2, MANEA, MAOA, MAOB, MAP3K15, MASP2, MATN2, MCM10, MCM2, MCM4, MCM6, MED12L, MEIOC, MELK, MET, MINAR1, MIXL1, MKI67, MLNR, MME, MMP2, MMP27, MMP8, MND1, MNS1, MOXD1, MPDZ, MPO, MRAP2, MS4A3, MSTN, MUC19, MX1, MYB, MYBL2, MYH15, MYLK, MYO1B, MYO1D, MYO3B, MYO5B, MYOZ3, MYRFL, MYZAP, MZB1, NAT8, NAV2, NAV3, NBPF10, NBPF19, NBPF20, NCAPG, NCAPG2, NCAPH, NCOA7, NCR3LG1, NDC80, NDUFC2-KCTD14, NEBL, NEIL3, NEK2, NES, NET1, NEXN, NID2, NKAIN2, NLRP14, NNMT, NODAL, NR5A2, NSG2, NUF2, NUGGC, NUSAP1, OAS1, OAS2, OAS3, OASL, OIP5, OLFM4, OLR1, OR2A4, OR2B2, OR2B6, OR2H2, OR52I1, OR52K1, OR52L1, OR6K3, OR6N1, ORC1, ORC6, OSBPL10, OTOF, OXCT2, OXTR, PALM2AKAP2, PARM1, PARP14, PARPBP, PAX3, PBK, PCDHGB2, PCDHGB6, PCLAF, PCP4L1, PCSK9, PCYT1B, PHACTR1, PHACTR3, PHKA1, PIEZO2, PIMREG, PIR, PKHD1L1, PLA2G4F, PLAAT2, PLCB4, PLCXD2, PLEKHS1, PLK1, PLK4, PLPPR3, PLS1, PLSCR4, POLE2, POLQ, POMK, POU2AF1, PP2D1, PPP1R2B, PPP4R4, PRC1, PRKD1, PROM1, PRR15, PRRG4, PRRT4, PRTN3, PSAT1, PSD2, PTH2R, PTPRG, PTTG1, PTX3, PYCR1, RAB39A, RAD51, RAD51AP1, RAD54L, RAPGEF4, RAPGEF5, RARRES1, RASGRP3, RBM24, RD3L, RGS13, RGS16, RHOBTB1, RNASE1, RNASE3, RNF213, RNF39, ROR2, RORB, RP1L1, RPH3A, RRM2, RSAD2, RSPO2, RTP4, RUMY1, RUMY2, RUMY3, RUMY4, S100A7, SACK1D, SAMD12, SAMD9, SAMD9L, SAP30, SATB2, SAXO2, SCD, SCG2, SCG5, SCN3B, SCN5A, SCN8A, SCN9A, SCNN1B, SDC1, SEC14L2, SELENOP, SEPTIN4, SERPINB10, SERPING1, SETDB2-PHF11, SGO1, SH2D4A, SH3GL3, SH3RF2, SH3TC2, SHCBP1, SHISA3, SIGLEC1, SKA1, SKA3, SLC16A14, SLC18A2, SLC22A16, SLC27A2, SLC2A4, SLC2A5, SLC35D3, SLC35F2, SLC45A2, SLC6A9, SLC8A2, SLC8A3, SLC9A2, SLCO5A1, SLFN5, SMC2, SMIM38, SMTNL1, SOX5, SPACA3, SPAG5, SPATS2, SPATS2L, SPC25, SPESP1, SPIC, SPINK4, SPRY1, SPTA1, SSPN, STAB2, STARD4, STBD1, STIL, STMN1, STOX2, SUCNR1, SUV39H2, TAAR1, TACSTD2, TAF4B, TARM1, TAS2R5, TBC1D3K, TCF19, TCN1, TEDC2, TEK, TENT5C, TERT, TEX2, TEX9, TG, THRSP, TICRR, TJP1, TK1, TLCD4, TLL2, TMC1, TMED7-TICAM2, TMEM108, TMEM217, TMEM233, TMEM255A, TMEM52B, TMEM54, TMEM92, TMEM98, TMPRSS2, TNC, TNFRSF13B, TNFRSF17, TNFRSF19, TOM1L1, TOP2A, TPD52, TPX2, TRAM2, TRIM22, TRIM5, TRIM55, TRIM6, TRIM67, TRIM69, TRIP13, TROAP, TRPV3, TSHR, TSPAN12, TSSK4, TTK, TTLL7, TVP23C-CDRT4, TWIST2, TXNDC5, TYMS, UAP1, UBE2C, UBE2T, UBQLNL, UCHL1, UGT2B17, UGT3A2, UHRF1, USP18, USP43, UTS2, VSIG10, VSTM2L, WASF1, WDHD1, WDR62, WEE1, WLS, WNK4, XAF1, XK, XKR3, XRCC2, XRN1, ZBED2, ZBED6, ZBTB16, ZBTB32, ZC2HC1B, ZC3HAV1L, ZCCHC12, ZCCHC2, ZNF214, ZNF215, ZNF367, ZNF608, ZNF684, ZNF705A, ZWINT

Column: JMV-95-0-s001.xlsx-Table_S2-Unnamed_2
Caption: from patients with COVID‐19, published between December 2019 and January 2021 (Supporting Information: Table **Si**)  Supporting information  Click here for additional data file
Genes (467): A1BG, ABHD16B, ABHD17A, ADAMTS7, ADAT3, ADIRF, ADORA1, AHNAK2, AIFM3, AIRE, ALKBH7, ANKRD35, ANO9, ANTKMT, APRT, ARC, ARHGAP4, ARHGEF4, ARL6IP4, ARPIN-AP3S2, ASGR1, ASPNAT, ASPSCR1, ATG9B, ATOH8, ATP5F1D, B3GNT8, B4GALNT4, BATF3, BBLN, BCAM, BCAS4, BCL7C, BEGAIN, BEST2, BOLA2, BOP1, BRAT1, BRICD5, C12orf57, C16orf86, C16orf96, C19orf33, C19orf73, C1QA, C1orf159, C1orf54, C2orf81, CACNA2D3, CACNG6, CALY, CAMSAP3, CAPS, CARD10, CARD9, CATIP, CBR3, CCDC124, CCDC85B, CCER2, CCL3L1, CD200R1L, CD207, CD248, CD7, CDC42EP1, CDC42EP2, CDKN1C, CFAP46, CFD, CFP, CHADL, CHCHD5, CHLSN, CIMAP1B, CKB, CKLF-CMTM1, CLCN1, CLEC10A, CLEC4F, CLEC4G, CLMB, CLRN3, CNFN, COL26A1, COL4A2, CORO7, COX7A1, COXFA4L2, CPA5, CPLX1, CRB2, CRIP1, CRIP2, CROCC2, CTAG2, CYBA, CYP11A1, CYP4F22, CYSTM1, D2HGDH, DBNDD1, DCANP1, DECR2, DEGS2, DENND6B, DES, DGCR6L, DMKN, DNASE1L3, DOHH, DOK7, DPM3, DPP7, DPPA2, EDN3, EEF1A2, EEF1D, ELOB, ENG, ENHO, EPHA2, ETV2, ETV3L, EXD3, EXOSC4, EXOSC5, FAAH, FAM174C, FAM20C, FAM221B, FAM229A, FAM3D, FBP1, FBXL15, FBXL8, FBXW9, FCER1A, FCER2, FFAR3, FKBP10, FKBP8, FLT3LG, FLYWCH2, FNDC10, FNDC11, FOLR2, FOXH1, FUOM, FUT7, FXYD1, FXYD2, FXYD5, FXYD7, GADD45GIP1, GARIN5A, GBGT1, GCAT, GFRA2, GGN, GGTLC1, GGTLC2, GLI4, GLTPD2, GNB1L, GPAA1, GPBAR1, GPER1, GPR162, GPR35, GPSM1, GPT, GSTA1, GSTP1, GTPBP6, GZMM, H2AC20, HAAO, HAGHL, HAPLN3, HBA1, HBA2, HSD17B14, HSPA1B, HSPB1, HTR6, ID3, IER5L, IGFBP6, IL34, IL4, INAFM1, JOSD2, JUNB, KCNA5, KCNG1, KCNG2, KCNK10, KCNK17, KISS1R, KLC3, KLF14, KREMEN2, KRT7, KRT81, KRT86, LDB3, LDHD, LENG9, LILRA4, LIME1, LIMS2, LOC114841035, LRRC24, LRRC36, LRRC56, LTB, LTC4S, LYNX1, LYPD1, LYPD2, MAFA, MAL, MAP1S, MAPK11, MAPK8IP1, MARCO, MATK, MBD3, MCRIP1, MCRIP2, METRN, METRNL, METTL26, MGMT, MICOS13, MIF, MLXIPL, MMP17, MMP23B, MMP9, MOSPD3, MPG, MRGPRX2, MRPL41, MXRA8, MZT2A, MZT2B, NALF2, NAPRT, NAPSA, NDUFB7, NDUFS7, NEURL1, NHERF2, NICOL1, NLRP4, NME3, NOP53, NOXA1, NPBWR1, NPDC1, NR4A1, NRXN2, NUBP2, NUCB1, NUDT14, NUDT22, NUP210L, OBSL1, OLFM1, OSGIN1, P3H3, PAGE5, PALM, PAXX, PCSK1N, PCSK4, PGA4, PGA5, PGLS, PGLYRP2, PI16, PIDD1, PKIB, PKP3, PLA2G7, PLD4, PLEKHA4, PLPP7, PNMA6A, PNMA8A, PNMA8B, PNPLA7, POLR2L, POMC, POTEI, PPAN-P2RY11, PPARGC1A, PPDPF, PPP1R17, PRR22, PRR36, PRRT1, PRSS27, PRSS3, PRSS33, PSD, PSMB10, PSPN, PTPRCAP, PUSL1, QTRT1, RAB17, RABEP2, RASD1, RASIP1, RASSF7, RBAK-RBAKDN, RCN3, REELD1, REX1BD, RFPL4A, RFPL4AL1, RHPN1, RIN1, RNH1, RNPEPL1, ROBO3, RPL13, RPL13A, RPL18A, RPL36, RPL8, RPLP1, RPLP2, RPRM, RPS15, RPS2, RPS28, RPUSD1, RTN4RL1, RTN4RL2, S100A3, S1PR4, SAC3D1, SAP25, SARDH, SCAND1, SCGB3A2, SCNN1D, SCT, SCX, SDSL, SELENOM, SEMA6B, SEZ6L, SFTPD, SH3TC1, SHARPIN, SHC2, SHD, SHF, SHOX2, SIGIRR, SIGLEC12, SIVA1, SLC12A9, SLC15A3, SLC16A11, SLC18A1, SLC25A6, SLC27A1, SLC27A5, SLC2A6, SLC33A2, SLC39A4, SLC4A3, SLC51A, SLC66A2, SLC67A1, SMOC1, SNAPC2, SNCG, SOAT2, SORBS3, SPEGNB, SPMIP5, SPNS3, SRMS, SSNA1, STK32C, STMN3, SYCE1L, SYN1, SYNC, SYT17, SYTL1, TAGLN, TBC1D3, TBX5, TCAP, TEDC1, TELO2, TENM4, TEX101, TGFBR3L, TGM3, THAP7, TMEM121, TMEM134, TMEM161A, TMEM191B, TMEM191C, TMEM238, TMIE, TMPRSS11E, TMUB1, TNFRSF4, TNFRSF6B, TNFRSF8, TNNC1, TNNI2, TNNT1, TP53I13, TPGS1, TPO, TPPP3, TPRN, TRABD, TRAPPC6A, TREX2, TRMT61A, TRPM4, TSPAN4, TSPO, TSSC4, TTC9, TUBB2B, TWF2, TYMP, UBALD1, UBXN11, UNC5A, UPK2, UPK3A, VEGFB, VMO1, VPREB3, VPS51, VWCE, WDR86, WNT6, ZBTB7C, ZDHHC1, ZDHHC19, ZG16B, ZNF358, ZNF385A, ZNF414, ZNF524, ZNF579, ZNF703, ZNF775, ZNF837, ZNHIT2, ZP1
